Source: Rummagene, which extracts columns of genes from supplementary tables. Genes are given as human symbols even where the study used another organism, and not in the table's order.

Genes (8): SNX1, SNX2, VPS29, VPS26B, SNX5, SNX6, VPS35, VPS26A
Column: v1.xml-Table_1-RETROMERCOMPLEX

Genes (7): FKBP15, RAB7A, EHD1, WASHC5, WASHC2C, WASHC4, SNX3
Column: v1.xml-Table_1-RETROMERASSOCIATED

Genes (15): VPS26A, WASHC2C, WASHC4, SNX3, SNX2, RAB7A, WASHC5, VPS35, VPS26B, FKBP15, SNX5, SNX6, SNX1, VPS29, EHD1
Column: v1.xml-Table_3-GENE

Paper: PMC3391348
